Gene lists read by software from the paper's tables and supplementary files (Rummagene). Names were converted to human gene symbols, whatever the organism studied; row order is not kept.

Genes (2397): AACS AASDHPPT ABAT ABCA2 ABCC12 ABCC4 ABCF2 ABHD16A ABHD17A ABHD17C ABHD2 ABHD6 ABI3BP ABL1 ABLIM1 ABLIM3 ABR ABTB2 ACADVL ACAP3 ACBD4 ACMSD ACOT11 ACOT7 ACR ACSF3 ACSL1 ACSL6 ACSS2 ACSS3 ACTG1 ACTN1 ACTRT2 ACVR1 ACVR1B ADAM12 ADAM19 ADAM29 ADAM33 ADAM8 ADAMTS14 ADAMTS16 ADAMTS17 ADAMTS2 ADAMTSL2 ADAP1 ADARB2 ADCY3 ADCY5 ADCY8 ADCY9 ADD1 ADD3 ADGB ADGRA1 ADGRA2 ADGRB1 ADGRB2 ADGRG1 ADGRL1 ADGRL2 ADIRF ADM ADNP2 ADORA1 ADORA2A ADPRHL1 ADRA2A ADRA2C ADSS1 AEBP2 AFAP1 AFAP1L2 AFF1 AGAP1 AGAP2 AGAP3 AGAP6 AGGF1 AGO2 AGPAT3 AGRN AGT AGTRAP AHCTF1 AHNAK AHNAK2 AHR AHRR AIFM2 AIFM3 AJAP1 AK4 AKAP12 AKAP13 AKAP19 AKAP3 AKAP7 AKAP8L AKNAD1 AKR1B1 AKR1C3 ALDH1A2 ALDH1A3 ALDH1L2 ALDH3A1 ALDH3B2 ALDH4A1 ALDH8A1 ALG9 ALK ALKAL2 ALOX5AP ALYREF AMBRA1 AMIGO2 AMN1 AMOTL1 AMOTL2 AMPD3 AMZ1 ANAPC2 ANAPC7 ANK1 ANKH ANKIB1 ANKMY1 ANKRD11 ANKRD29 ANKRD30A ANKRD31 ANKRD33B ANKRD65 ANKRD9 ANKS6 ANTKMT ANXA13 ANXA9 AOPEP AP2A2 AP2B1 AP5Z1 APBA1 APBB2 APIP APMAP APOA4 APOA5 APOE APOL1 APOL6 APOLD1 ARAP1 ARC ARFGAP2 ARGLU1 ARHGAP1 ARHGAP12 ARHGAP22 ARHGAP26 ARHGAP32 ARHGAP39 ARHGAP42 ARHGAP44 ARHGDIG ARHGEF10 ARHGEF10L ARHGEF3 ARHGEF4 ARHGEF7 ARID1B ARID5A ARL4C ARL6 ARL6IP5 ARMC12 ARMC9 ARNT2 ARPC2 ARPC3 ARRDC2 ASAP1 ASAP2 ASB1 ASB13 ASB2 ASB4 ASB7 ASCC1 ASCL4 ASIC5 ASL ASPNAT ASPRV1 ASPSCR1 ATCAY ATF6 ATF6B ATG16L1 ATG16L2 ATG4D ATOH8 ATOX1 ATP10A ATP11A ATP13A2 ATP1B1 ATP2A2 ATP2B4 ATP5F1D ATP5MC2 ATP6V0A1 ATP6V0A4 ATP6V0E1 ATP6V1G2 ATPAF2 ATXN1 AVEN AVL9 AXIN2 B3GALT4 B3GALT5 B3GAT1 B3GNT7 B4GALNT3 B4GALNT4 B9D1 BACC1 BACE2 BACH2 BAG6 BAIAP2 BAIAP3 BAMBI BANF2 BANP BBLN BBS2 BBS9 BCAN BCAR3 BCAT2 BCKDK BCL11B BCL2L1 BCL6 BCL9L BCO2 BDH1 BDKRB1 BEGAIN BEST1 BHLHA9 BHLHE23 BHLHE40 BHLHE41 BICC1 BICDL2 BICRAL BIN1 BIRC5 BLID BMP4 BMPER BMPR1B BNIP3 BOK BORCS5 BPGM BRD1 BRD2 BRD4 BRD9 BRF1 BRICD5 BRINP2 BRSK1 BRSK2 BSCL2 BTBD3 BTBD7 BTN3A2 BUB1B BUD31 C10orf90 C11orf68 C12orf60 C12orf75 C1D C1QC C1QTNF6 C1QTNF8 C1R C1S C1orf174 C1orf198 C2 C2CD4A C5orf63 CAB39 CABIN1 CABP1 CACNA1D CACNA1H CACNA2D2 CACNA2D3 CACNG6 CACNG8 CAD CALCOCO2 CALML6 CALN1 CAMK1D CAMK2A CAMTA1 CAPN2 CAPN3 CAPN7 CAPS2 CARHSP1 CASKIN2 CASP8 CASR CASZ1 CAV2 CAV3 CBARP CBFA2T2 CBFA2T3 CBS CBX2 CC2D2A CCAR1 CCAR2 CCDC102B CCDC112 CCDC13 CCDC148 CCDC154 CCDC179 CCDC185 CCDC25 CCDC33 CCDC54 CCDC57 CCDC77 CCDC80 CCDC85C CCDC88C CCDC9 CCDC92 CCN5 CD109 CD200R1L CD248 CD27 CD300LB CD300LG CD46 CD47 CD81 CDAN1 CDC37 CDC42BPA CDC42BPB CDC42EP1 CDC5L CDC6 CDC73 CDH18 CDH23 CDH5 CDH9 CDHR1 CDIP1 CDK15 CDK18 CDK2AP2 CDKN1A CDRT4 CDS2 CDX1 CEBPB CEBPG CELSR2 CENPF CEP72 CEP85 CERS4 CFAP161 CFAP418 CFAP46 CFAP54 CFAP74 CFL2 CHADL CHCHD6 CHD7 CHID1 CHIT1 CHL1 CHLSN CHMP6 CHN1 CHN2 CHP1 CHRNA2 CHRNB4 CHRNG CHST15 CHST3 CHSY1 CHTOP CIBAR2 CILK1 CIMIP5 CIRBP CKB CKMT2 CLCN7 CLDN11 CLDN14 CLDN4 CLDN8 CLIC4 CLIP2 CLIP4 CLMN CLMP CLN8 CLNS1A CLPB CLPTM1 CLSTN1 CLTCL1 CLXN CMC2 CMYA5 CNBP CNDP1 CNP CNPPD1 CNTN1 CNTN2 CNTNAP5 COASY COBL COL11A2 COL13A1 COL16A1 COL18A1 COL1A1 COL23A1 COL26A1 COL4A1 COL4A3 COL6A1 COL6A3 COL8A1 COL9A3 COLEC10 COLEC11 COLGALT2 COMMD3 COMMD3-BMI1 COPB1 COPE COPS7B COPS8 COPS9 COQ8A COQ9 CORO1A CORO1B CORO1C CORO2B CORO7-PAM16 COX19 COX20 CPEB2 CPLX2 CPM CPN2 CPNE5 CPOX CRADD CRAMP1 CRB2 CREB5 CREBBP CROCC CROT CRPPA CRTC1 CRYAB CRYGS CRYL1 CRYM CSF1 CSMD1 CSNK1G1 CSRNP1 CSRNP3 CSRP1 CST9 CTBP1 CTBP2 CTC1 CTCFL CTDP1 CTIF CTNNBIP1 CTNND2 CTNS CTR9 CTRB1 CTSB CTTN CTXN3 CUL1 CUL4A CUX1 CX3CL1 CXCL12 CXCL5 CXXC5 CYB5B CYB5D2 CYBC1 CYC1 CYGB CYP11A1 CYP19A1 CYP1A1 CYP27A1 CYP2J2 CYP2W1 CYP4B1 CYREN CYRIA CYS1 CYTH1 DAAM2 DAB2 DAB2IP DACT2 DAP DAPK2 DAZAP2 DBH DBNDD2 DCAF15 DCAF4L2 DCLK2 DCLK3 DCP1B DCUN1D2 DDB2 DDO DDR1 DDR2 DDX24 DDX39B DDX5 DEFB112 DEFB131A DEFB135 DEFB136 DEGS2 DENND11 DENND3 DEPTOR DGCR6 DGKZ DGUOK DHRS3 DHRS9 DHX30 DHX36 DHX58 DICER1 DIO3 DIP2A DIP2C DIPK1A DIRAS2 DIS3L2 DISP1 DKK3 DLC1 DLG2 DLGAP2 DLGAP3 DLL1 DLX3 DMTN DNAAF1 DNAAF5 DNAH17 DNAH9 DNAI3 DNAJB12 DNAJB2 DNAJB6 DNAJC5 DNAJC6 DNAJC7 DNER DNM3 DNMT3A DOC2A DOCK10 DOHH DOK7 DORIP1 DOT1L DPP10 DPP6 DPT DPY19L1 DPYSL2 DPYSL3 DRD1 DRG2 DSCAML1 DST DTX1 DUS3L DUSP10 DUSP16 DUSP8 DYNC1H1 DYNLL2 E2F7 ECI2 EDAR EDARADD EDC4 EDEM3 EEA1 EED EEF1A2 EEF2 EEFSEC EEIG1 EFHC1 EFNA1 EFNB2 EGFL7 EGFLAM EGFR EGLN2 EHD2 EHD3 EHF EHMT1 EHMT2 EIF2AK2 EIF2B5 EIF2D EIF3B EIF4EBP2 EIPR1 ELAC1 ELANE ELAPOR2 ELFN1 ELK3 ELK4 ELL ELL2 ELL3 ELMO1 ELN ELSPBP1 EMC3 EMC8 ENAH ENDOD1 ENDOU ENO2 ENPP2 ENPP3 ENPP6 ENPP7 ENTR1 EP400 EPAS1 EPB41L1 EPB41L4A EPHB2 EPM2A EPN3 EPS8L2 ERAP1 ERBB3 ERC2 ERGIC1 ERICH1 ERMN ERP29 ERRFI1 ESF1 ESR1 ESRRA ETAA1 ETNK1 ETS1 EVI5L EVL EXOC3 EXOC6B EYA2 EZR F5 FAABTP FAAH FAAP20 FAM120B FAM124B FAM13A FAM149A FAM163A FAM180A FAM181A FAM181B FAM187B FAM193A FAM222A FAM241B FAM3C FAM50B FAM53A FAM53B FAM78B FAM89A FANCE FARP1 FARP2 FAT1 FBLN7 FBN3 FBRS FBRSL1 FBXL16 FBXL18 FBXO2 FBXO21 FBXO31 FBXO32 FBXO34 FBXW12 FBXW8 FCHO1 FEM1B FER1L6 FERMT1 FEZ1 FGD2 FGD3 FGF1 FGF12 FGF18 FGF8 FGF9 FGFR3 FGFRL1 FGGY FHIP2B FHL2 FHL5 FHOD1 FIBCD1 FIBIN FIP1L1 FJX1 FKBP5 FLCN FLII FLRT2 FMN1 FMNL2 FMO4 FMO5 FMOD FN3K FOXF1 FOXI2 FOXK1 FOXK2 FOXN3 FOXP1 FOXQ1 FRAS1 FREM2 FRG1 FRK FRMD4B FRMPD2 FSTL1 FSTL3 FTH1 FURIN FUT3 FUT8 FXN FXR2 FXYD2 FXYD3 FZD5 GAB1 GAB2 GABBR1 GABRG3 GABRR3 GADD45B GAK GALNS GALNT15 GALNT2 GALNT8 GALNT9 GAMT GAPDH GAS2L1 GASK1B GATA2 GATA6 GATD3 GBF1 GDF6 GEM GFAP GFPT2 GFRA3 GGA2 GGT6 GHRH GHRHR GIMAP5 GINS1 GJC1 GJC2 GJD3 GKN2 GLDN GLI2 GLIS1 GLIS2 GLRA3 GLTP GLUL GMCL1 GMEB1 GML GNA11 GNA15 GNAI1 GNAO1 GNG7 GOLGA3 GOLGA7B GORAB GOSR1 GP5 GPATCH4 GPR132 GPR153 GPR162 GPR20 GPR26 GPR37 GPRC5B GPS2 GPT GRAMD1B GRAMD2A GREB1 GRID1 GRIK3 GRIN1 GRIP2 GRK5 GRM3 GRM4 GSE1 GSN GTF2IRD1 GTF3C1 GUCA2B GUCY1B1 GUK1 H6PD HAGH HAMP HBP1 HBQ1 HDAC11 HDAC4 HDAC9 HDGFL1 HECTD4 HEG1 HEPACAM HERC6 HES5 HEXB HEXD HEY2 HGS HHAT HIF3A HIP1 HIP1R HIPK2 HIVEP2 HIVEP3 HK1 HLA-A HLA-C HLA-DOA HLF HMCN1 HMGCLL1 HNRNPLL HOOK2 HOXB1 HPCAL1 HPD HPN HPSE2 HRH1 HS3ST2 HS6ST1 HSD11B1 HSD17B1 HSD3B7 HSPA4 HSPB3 HTATIP2 HTR1E HTR2A HTR4 HTRA1 HUS1 HYCC2 ICAM1 ID4 IDH3A IDI1 IDI2 IDO2 IFFO1 IFFO2 IFI35 IFRD1 IFT140 IFT81 IGF1R IGF2 IGFBP3 IGFL4 IGSF11 IGSF8 IGSF9B IL17D IL17RD IL18 IL1R1 IL20RB IL21R IL2RB IL3 IL34 IL4 IL6R IL7 ILKAP ILRUN IMPDH1 INF2 INHA INHBA INHBB INPP5A INS INS-IGF2 INSIG1 INSR INTS1 INTS15 INTS6 INTU IQCE IRAK2 IRAK3 IRF2BP2 IRF4 IRF8 IRS2 IRX1 ISM2 ITGA2B ITIH1 ITIH4 ITPK1 ITPKB ITPR1 ITPRID1 IWS1 JADE2 JAKMIP1 JAKMIP2 JAKMIP3 JAM3 JARID2 JAZF1 JCAD JDP2 JPH3 JUP KANK3 KAT6B KATNB1 KAZN KBTBD11 KCNA2 KCNA4 KCNAB1 KCNAB2 KCNC1 KCNC4 KCNF1 KCNH1 KCNH2 KCNIP3 KCNJ15 KCNJ6 KCNK10 KCNK15 KCNK18 KCNK5 KCNMA1 KCNMB2 KCNQ1 KCNQ2 KCNU1 KCTD1 KCTD2 KCTD7 KDM2B KDM6B KIAA0232 KIAA0319L KIAA0930 KIAA1549 KIF13A KIF18B KIF1A KIF1B KIF21A KIF25 KIF26A KIF26B KIF3B KIF5B KIF6 KIRREL3 KIT KLC4 KLF12 KLF13 KLF9 KLHDC4 KLHDC7B KLHL2 KLHL21 KLHL29 KLHL32 KLHL33 KMT2D KNDC1 KPNA1 KPRP KRABD3 KRT15 KRT20 KRT23 KRT37 KRT6C KRT7 KRT80 KRTAP5-5 KTN1 KYNU L3HYPDH LAG3 LAMA5 LARP4B LARP6 LARS2 LAYN LBX2 LCN6 LCN8 LDB3 LDLRAD3 LDLRAD4 LDLRAP1 LETM1 LFNG LGALS1 LGALS12 LGALS16 LGALS3BP LGI4 LGR5 LGR6 LHFPL3 LHFPL7 LHPP LIAT1 LIMA1 LIMCH1 LIMD1 LINGO1 LIPA LIPC LIPE LIPG LMAN2L LMF1 LMF2 LMNA LMO4 LMO7 LMOD1 LMTK1 LMTK2 LMX1B LOXL1 LOXL4 LPAR3 LPCAT1 LPIN1 LPO LPXN LRIG1 LRP1 LRP11 LRP8 LRPAP1 LRRC14 LRRC2 LRRC23 LRRC3B LRRC4B LRRC4C LRRC73 LRRC8C LSM14B LSM3 LSP1 LTBP1 LTBP2 LTBR LTF LUC7L LUZP1 LUZP2 LY6E LY6H LYPD2 LYSMD2 LYST LYZL1 LYZL2 LZTS2 MACF1 MACROD1 MACROH2A1 MAD1L1 MAF MAFA MAG MAGI1 MAGI2 MAGI3 MAML1 MAML3 MAN1C1 MAN2A1 MAN2A2 MAP1B MAP1LC3A MAP1S MAP2K7 MAP3K1 MAP3K13 MAP3K14 MAP3K5 MAP3K6 MAP4K4 MAP6D1 MAP7D1 MAPK13 MAPK8IP1 MAPK8IP3 MAPKAPK2 MAPKBP1 MARK2 MAS1L MAST3 MAT2B MATK MATN1 MATN3 MBNL2 MBP MC1R MCC MCF2L MCFD2 MCMDC2 MCPH1 MCTP2 MDGA1 ME3 MEAK7 MED24 MEDAG MEF2A MEF2D MEGF10 MEGF11 MEGF6 MEIS1 MELTF MET METRN METRNL METTL21C MFGE8 MFHAS1 MFSD12 MGAM2 MGAT3 MGAT4A MGAT5 MGMT MGRN1 MICAL3 MICALL2 MICB MICOS10-NBL1 MIDEAS MIDN MIEF1 MINDY1 MINDY4 MINK1 MINPP1 MIOX MISP MKLN1 MKNK2 MLKL MLLT1 MMEL1 MMP11 MMP14 MMP20 MMRN2 MN1 MOB2 MOB3A MOG MORN1 MOV10L1 MPDZ MPP3 MPPED1 MPRIP MR1 MRAS MRC2 MRFAP1 MROH6 MRPL23 MRPL28 MRPL43 MRPS14 MRPS23 MRPS5 MRTFA MRTFB MRTO4 MSANTD3 MSC MSH5 MSI2 MSLN MSRB3 MST1R MSX2 MT2A MTA3 MTF1 MTHFD1L MTRFR MTRR MTSS2 MTURN MTUS2 MUC3A MUC4 MUC5AC MUC5B MUC6 MVB12B MVP MXI1 MXRA7 MYBBP1A MYBPHL MYC MYCN MYEOV MYH11 MYH15 MYL10 MYLK4 MYO18A MYO1B MYO1E MYO9A MYOM2 MYRF MYT1 MYT1L N4BP1 N4BP3 NACAD NAGLU NALCN NAP1L4 NAPA NAV1 NAV2 NBEA NCAM1 NCAM2 NCK2 NCOA5 NCOA6 NCOR2 NDEL1 NDRG1 NDRG2 NDRG4 NDST4 NDUFA10 NDUFA5 NDUFS4 NDUFS5 NDUFS7 NECAB1 NEDD1 NEDD9 NEK3 NEK9 NEU1 NEURL1B NF1 NFASC NFATC1 NFATC2 NFIA NFIC NFIX NFKBIA NGDN NGFR NGRN NHSL1 NIBAN1 NINJ1 NINJ2 NIPAL3 NIT2 NKAIN3 NKD2 NKX2-3 NKX2-8 NLK NLRC5 NMRAL1 NNMT NOC4L NOCT NOS1AP NOSTRIN NOTCH1 NOTUM NOXA1 NPAS2 NPDC1 NPLOC4 NPR3 NPTN NR1D2 NR3C1 NR3C2 NR4A1 NRDE2 NRG1 NRG2 NRP1 NRROS NRXN2 NSMF NT5DC1 NTM NTMT1 NTN3 NTN4 NTPCR NTRK1 NTSR1 NTSR2 NUAK1 NUDT14 NUFIP1 NUMA1 NUP210 NUPR1 NWD1 OAZ1 OBSCN OBSL1 ODAD3 ODF1 OLFM1 OLIG2 OPCML OR4E2 OR4N4 OR5B17 OR6B2 OSBPL5 OTUD7A OTULIN OXLD1 OXSM OXT P2RY1 P4HA2 P4HB PACRG PACS2 PACSIN2 PAK2 PAK6 PANK1 PANX1 PAOX PAPLN PARN PARP10 PARP3 PARP6 PAX5 PAX8 PCBP4 PCDH9 PCGF5 PCID2 PCSK1 PCSK2 PCSK4 PCSK6 PCYT1A PDE10A PDE1C PDE4B PDE4DIP PDE7B PDE8A PDE8B PDE9A PDGFA PDGFB PDGFC PDGFD PDGFRB PDIA5 PDK2 PDLIM2 PDLIM7 PDP2 PDXDC1 PDZD2 PDZK1IP1 PDZRN3 PEAK1 PEAK3 PEBP1 PELI1 PEMT PER3 PERM1 PEX10 PEX11G PEX14 PEX26 PF4 PFDN5 PFKFB2 PFKFB3 PFKP PGAP3 PGAP4 PGBD5 PGGHG PGLYRP1 PGLYRP2 PGRMC2 PGS1 PHB1 PHF11 PHKG1 PHLDA3 PHLDB1 PHRF1 PHYHIP PHYKPL PI4KB PIEZO1 PIK3CD PIK3IP1 PIK3R1 PINK1 PIP4K2A PIP5K1C PIPOX PITHD1 PITPNM2 PITRM1 PKD1 PKD2L2 PKIA PKIB PKM PKMYT1 PLAAT4 PLAAT5 PLCD1 PLCE1 PLCG2 PLCH2 PLCXD2 PLEC PLEKHA1 PLEKHA2 PLEKHA5 PLEKHA6 PLEKHG4B PLEKHG5 PLEKHG7 PLEKHH1 PLIN3 PLK3 PLPP1 PLPP3 PLXDC1 PLXNA1 PLXNB1 PMEL PMEPA1 PMF1-BGLAP PMP2 PMPCB PNKD POC5 POFUT2 POLR2F POMGNT1 POMT2 POPDC3 POU3F1 PPA2 PPARA PPARGC1A PPARGC1B PPFIBP2 PPM1B PPM1H PPP1CA PPP1R14C PPP1R16B PPP1R18 PPP1R3E PPP1R9A PPP2CB PPP2R1B PPP2R2A PPP2R2B PPP2R2D PPP3CA PPT2 PRDM10 PRDM11 PRDM15 PRDM16 PRDM2 PREP PREX1 PRICKLE2 PRIMA1 PRKAG2 PRKAR1B PRKCE PRKCH PRKCQ PRKCSH PRKCZ PRKG1 PRKN PRL PRNP PROC PROM2 PROX1 PRPH2 PRR16 PRR18 PRR5 PRR5L PRRC2A PRRT1 PRSS23 PRSS58 PRTFDC1 PRXL2A PSD2 PSD3 PSEN2 PSKH1 PSMB1 PSMD8 PSMG1 PSMG3 PSMG4 PTBP1 PTBP3 PTCD3 PTDSS1 PTDSS2 PTGDS PTGER4 PTGIS PTH1R PTH2R PTK2 PTK6 PTK7 PTMA PTOV1 PTP4A3 PTPN14 PTPRE PTPRF PTPRH PTPRN2 PTPRO PTPRR PUF60 PXDC1 PXDN PXK PXN PYCR1 QDPR QKI QPRT QSOX2 QTGAL RAB11FIP3 RAB17 RAB30 RAB3IP RAB40B RAB40C RAB8B RABGAP1L RAD21L1 RAD54B RAD54L2 RAI1 RALB RALGAPA2 RALGDS RAP1GAP RAP1GAP2 RAPGEF5 RARB RARG RASA3 RASAL2 RASD2 RASGEF1B RASGRP1 RASSF10 RASSF2 RB1 RBBP8NL RBM17 RBM38 RBP1 RBPMS RCAN1 RCAN2 RCAN3 RCC2 RCCD1 RCSD1 RDH12 RECQL5 RELT REPIN1 RER1 RERE RETREG1 RFC3 RFFL RFPL4B RFTN2 RFX4 RGMA RGS12 RGS17 RGS2 RGS3 RGS7 RHBDD2 RHBDF1 RHBG RHCG RHOT1 RHOU RIIAD1 RIMBP2 RIMS1 RIN1 RIN2 RIOK1 RIPK4 RMDN2 RNASE1 RND3 RNF123 RNF182 RNF215 RNF216 RNF217 RNF220 RNF32 RNH1 RNLS ROBO4 ROM1 ROR2 ROS1 RPL10L RPL18A RPL23 RPN1 RPP25L RPS24 RPS6KA1 RPS6KA2 RPS6KA4 RPS6KB2 RPS6KC1 RPTOR RRAGD RSAD2 RSPH14 RSPO1 RTL1 RTN4 RTN4R RTP5 RUFY4 RUNX1T1 RUNX3 RUSC2 RXRA RXRB RYBP S100A13 S100A16 S100A6 S100B SAAL1 SACK1F SAE1 SAFB2 SAG SALL3 SAMD11 SAMD4A SAMD4B SAP130 SASH1 SBF1 SBK1 SBNO2 SCAMP2 SCAMP4 SCAP SCARB1 SCARB2 SCD SCD5 SCGB2A1 SCLY SCN4B SCNN1B SCOC SCTR SCYL1 SDF4 SDHC SDK1 SDK2 SEC14L1 SEC14L4 SEC16A SEC22C SEC61A2 SEC61G SECTM1 SELENON SELENOW SEMA3A SEMA3B SEMA3G SEMA4B SEMA5A SEMA6B SENP7 SEPTIN4 SEPTIN5 SEPTIN7 SEPTIN8 SEPTIN9 SERINC2 SERP2 SERPINE2 SERTAD2 SETBP1 SETD1A SETD4 SETD7 SF1 SFMBT2 SFSWAP SFT2D2 SFXN3 SFXN4 SFXN5 SGCA SGCD SGCE SGCZ SGK1 SGK2 SGMS1 SGTA SH2D2A SH3BP4 SH3BP5 SH3D19 SH3PXD2A SH3TC2 SHB SHC1 SHC2 SHH SHISA3 SIK1 SIK3 SIL1 SIRT2 SIRT7 SKI SKIC2 SKOR1 SLAIN1 SLC10A6 SLC12A5 SLC12A7 SLC12A9 SLC16A3 SLC16A8 SLC17A7 SLC19A1 SLC20A2 SLC22A8 SLC23A3 SLC24A2 SLC24A3 SLC25A10 SLC25A13 SLC25A22 SLC25A52 SLC27A6 SLC2A8 SLC30A4 SLC31A2 SLC35C1 SLC35D4 SLC35F3 SLC35H1 SLC37A1 SLC39A11 SLC39A14 SLC40A1 SLC43A3 SLC44A1 SLC45A4 SLC47A1 SLC48A1 SLC6A1 SLC6A19 SLC6A2 SLC6A3 SLC6A6 SLC6A9 SLC7A1 SLC7A5 SLC7A7 SLC9A3 SLC9D1 SLCO3A1 SLCO4A1 SLIT3 SLITRK3 SLURP1 SLX4IP SLX9 SMAD3 SMAD6 SMAD7 SMAD9 SMARCD3 SMC6 SMIM2 SMIM20 SMOC1 SMOC2 SMURF1 SNAI2 SND1 SNIP1 SNRNP48 SNRPE SNTB2 SNU13 SNX29 SNX9 SOAT1 SOD2 SOHLH1 SORBS1 SORBS2 SORBS3 SORCS1 SORCS2 SORL1 SORT1 SOWAHB SOX1 SOX11 SOX4 SOX6 SPAM1 SPART SPATA13 SPATA2 SPATA22 SPATC1 SPATS2 SPATS2L SPEG SPHKAP SPIDR SPINT2 SPMIP8 SPNS2 SPOCK1 SPOCK2 SPON2 SPP1 SPPL2B SPPL3 SPRING1 SPRY2 SPRY4 SPSB1 SPTB SPTBN1 SPTBN2 SPTLC2 SQSTM1 SRARP SREBF1 SRRM4 SSBP3 SSC4D SSH1 SSNA1 SSPN SSTR5 SSU72 SSUH2 ST18 ST3GAL1 ST7 ST8SIA5 STAP2 STARD13 STARD4 STAT3 STAT5A STAT6 STC1 STC2 STEAP3 STK32C STK36 STMN3 STON2 STOX2 STRBP STRN3 STT3B STUB1 STX2 STXBP5 STXBP6 SULT2B1 SUN1 SUPT3H SURF2 SUSD2 SV2B SWAP70 SYCN SYN3 SYNE2 SYNE3 SYNJ2 SYNM SYNPO SYT16 TACC3 TADA2B TADA3 TAF4 TAF8 TAFA1 TAFA5 TANGO6 TARBP1 TARBP2 TARS3 TATDN3 TBC1D16 TBC1D22A TBC1D24 TBC1D5 TBC1D7 TBC1D9 TBCA TBCD TBK1 TBL1XR1 TBPL1 TBXAS1 TCEA2 TCERG1L TCF12 TCF20 TCF4 TCFL5 TCIRG1 TCP11L2 TDRD3 TEAD1 TECPR2 TECR TEDC1 TELO2 TENM3 TENM4 TERF2 TET3 TEX2 TEX26 TEX29 TEX44 TF TFAM TFB1M TFDP1 TFEB TGFB1I1 TGFBR2 TGIF1 TGM5 THADA THBS1 THBS2 THOP1 THRA THRB TIAM1 TIE1 TIMM44 TIMP2 TJP1 TJP2 TK1 TK2 TLCD3B TLCD4-RWDD3 TLE4 TLL2 TLN2 TM4SF5 TMC8 TMCC2 TMCC3 TMEM11 TMEM121 TMEM131 TMEM132B TMEM132C TMEM132D TMEM132E TMEM163 TMEM179 TMEM184A TMEM184B TMEM198 TMEM201 TMEM235 TMEM250 TMEM273 TMEM278 TMEM41A TMEM51 TMEM63A TMEM64 TMEM82 TMPO TMPRSS2 TMPRSS3 TMPRSS4 TMPRSS9 TMTC4 TMX1 TNF TNFAIP2 TNFRSF18 TNFRSF19 TNFRSF1A TNFRSF25 TNFRSF8 TNK2 TNNT3 TNRC6C TNS2 TNS3 TNXB TOB1 TOLLIP TOM1L2 TOMM40 TOX TP53BP2 TP73 TPCN2 TPD52L2 TPM4 TPPP TPPP3 TPRG1L TPST1 TPT1 TRA2A TRABD2B TRAF2 TRAF7 TRAK1 TRAK2 TRAPPC12 TRAPPC9 TRAT1 TREH TREX1 TRHR TRIB1 TRIM11 TRIM2 TRIM26 TRIM35 TRIM56 TRIM67 TRIM77 TRIM8 TRIM9 TRIO TRIP13 TRIQK TROAP TRPC4AP TRPC7 TRPM5 TRPS1 TRPV6 TRRAP TSC2 TSGA10 TSGA13 TSKU TSNARE1 TSPAN11 TSPAN4 TSPAN8 TSPEAR TSPO TSTD1 TTC19 TTC3 TTC32 TTC34 TTC7A TTLL10 TTLL8 TTYH3 TUBA4A TUBB4A TUBGCP2 TVP23A TVP23C-CDRT4 TXNRD2 TYRO3 U2AF2 UBA7 UBALD2 UBE2D2 UBE2E2 UBE2E3 UBE2I UBE4B UBQLN4 UBR4 UBTD1 UCKL1 UGCG UGGT2 UGT8 UNC13D UNC45A UNC5A UNC5B UNC5C UNC79 UNKL UPF1 URB1 URGCP-MRPS24 USB1 USP12 USP2 USP20 USP22 USP24 USP3 USP32 USP42 USP46 UTRN VAMP2 VARS1 VARS2 VAV1 VAV2 VAX2 VGLL4 VIM VPS11 VPS37B VPS52 VTCN1 VWA1 VWA5B1 VWA7 VWA8 WDFY2 WDFY3 WDR11 WDR18 WDR19 WDR20 WDR59 WDR90 WIPF1 WIPF2 WLS WNK2 WNT4 WNT5B WRN WSB2 WSCD2 WWC2 WWOX WWP2 XRCC3 XXYLT1 XYLT1 YEATS4 YOD1 YPEL2 YPEL3 YPEL5 YTHDF1 ZBED4 ZBTB16 ZBTB38 ZBTB4 ZBTB47 ZBTB49 ZBTB7A ZC3H12A ZC3H13 ZC3H18 ZC3H3 ZC3HAV1L ZCCHC14 ZCCHC24 ZEB2 ZFAND1 ZFHX3 ZFHX4 ZFP57 ZFP69 ZFP91 ZFPM1 ZFPM2 ZFR ZFYVE21 ZFYVE27 ZFYVE28 ZHX2 ZKSCAN1 ZMIZ1 ZMIZ2 ZMYM5 ZNF107 ZNF19 ZNF205 ZNF219 ZNF287 ZNF292 ZNF296 ZNF32 ZNF366 ZNF385A ZNF385D ZNF408 ZNF423 ZNF469 ZNF487 ZNF512B ZNF598 ZNF787 ZNFX1 ZNRF3 ZP2 ZRANB1 ZYG11B ZZEF1
Column: 13072_2018_191_MOESM14_ESM.xlsx-Number_of_tissues_genes_are_ide-Gene_symbol
Caption: KCNQ1, FAM92B, PLEC, GSE1, BAIAP2, PRDM16 and ACTG1 found in 4 tissues (Additional file **14**)  Additional file 14: Table S6. Number of tissues a gene near loss-aDMPs was found

Genes (282): AARS2 ABR ADAM32 ADGRG1 ADGRL4 AEN AGRN ALDH1A3 ALOX12 ALPK3 ALX4 ANKRD33B ANXA2R AP2B1 ARHGEF10 ASCL2 BARHL2 BHLHE22 BMI1 BMP4 BNC1 BSX C14orf39 C1QL3 C2CD4D CA3 CALCOCO1 CAPN1 CAVIN3 CBX8 CDKN1C CDX2 CERS1 CHAT COL9A3 COMP CPLANE2 CPT1B CYP26C1 DBX1 DGKG DKK4 DMBX1 DMGDH DMRTA2 DOCK1 DPP6 DRD4 EBF2 EBF3 EBF4 EHBP1L1 EML2 EMX2 EN1 EN2 EOMES EPS8L1 ESPN ESRRG EVX1 EVX2 EYA4 FAM43A FEZF1 FEZF2 FOXB1 FOXD1 FOXD2 FOXD3 FOXF1 FOXG1 FOXK1 GABBR1 GATA3 GATA4 GBX2 GDF6 GFI1 GGN GMDS GPX5 GRM2 GSC H1-1 H2BC12 HAND1 HAND2 HEYL HHEX HLX HMX2 HORMAD2 HOXA11 HOXA13 HOXA2 HOXA3 HOXA7 HOXA9 HOXB2 HOXB3 HOXB7 HOXC10 HOXC13 HOXC4 HOXD10 HOXD12 HOXD3 HOXD8 HOXD9 HSD17B12 HSPB6 HTRA4 JAK3 KATNAL2 KCNIP2 KIF15 KLF11 KLHL31 KRT7 KRT86 LBX1 LEP LHX5 LHX8 LIMCH1 LIN28B LMX1A LRAT LRBA LRRC2 LTBP4 LVRN LY6G5C LYNX1 M1AP MARVELD1 MCIDAS ME3 MEF2C MEIS2 METAP1D MN1 MSX1 MTMR7 NBEA NBEAL2 NCR2 NEFM NEUROG2 NFIX NKX2-5 NKX2-6 NKX3-2 NKX6-1 NOS1 NR2E1 NR2F2 NR4A2 NR5A2 NRN1 NRXN3 NUAK1 NXPH1 OLIG3 ONECUT1 ONECUT2 ONECUT3 OTP OTX1 OTX2 PAPLN PAX2 PAX3 PAX6 PAX7 PCDH17 PCDHA1 PCDHGA1 PDE4D PDX1 PIPOX PLEKHB1 POLG POU3F2 POU3F3 POU4F1 PPIL2 PRAC1 PRDM13 PRDM16 PRLHR PRRT1 PTF1A RASA3 RCN1 REC8 RFX4 RHCG RNF123 RNF220 RNF39 RPL23 SALL1 SATB2 SCAND3 SDCCAG8 SEMA3B SH2B2 SH3YL1 SHOX2 SIM1 SIM2 SIX3 SKIDA1 SKOR1 SLC10A4 SLC12A5 SLC26A5 SLC4A11 SLFN13 SOX1 SOX17 SOX6 SOX9 SP8 SP9 SPAG6 SPEG SPTBN4 SST STAG3 STRIP1 SYCP2L TAL1 TBR1 TBX15 TBX18 TBX2 TBX20 TBX3 TBX4 TBX5 TCF21 TESC TFAP2A TFAP2E TLX3 TMEM106B TMEM161B TMEM174 TMEM190 TMEM33 TP73 TRIM26 TRIM40 TRIM58 TRIOBP TRPM4 TSHZ3 TTLL10 TTLL6 TWIST1 UNCX VAX1 VAX2 VWA7 WNT7B WRAP73 WT1 XKR4 ZFP42 ZIC1 ZIC2 ZIC4 ZIC5 ZNF311 ZNF503 ZNF518B ZNF559-ZNF177 ZNF577 ZNF644
Column: 13072_2018_191_MOESM12_ESM.xlsx-Gene_frequency_near_gain-Ensembl
Caption: (as expected) the ELOVL2 gene (Fig. 3f and Additional file 4: Table S3). The **12**  Additional file 12: Table S4. Frequency of gain-aDMPs near genes

Genes (283): AARS2 ABR ADAM32 ADGRG1 ADGRL4 AEN AGRN ALDH1A3 ALOX12 ALPK3 ALX4 ANKRD33B ANXA2R AP2B1 ARHGEF10 ASCL2 BARHL2 BHLHE22 BMI1 BMP4 BNC1 BSX C14orf39 C1QL3 C2CD4D CA3 CALCOCO1 CAPN1 CAVIN3 CBX8 CDKN1C CDX2 CERS1 CHAT COL9A3 COMP CPLANE2 CPT1B CYP26C1 DBX1 DGKG DKK4 DMBX1 DMGDH DMRTA2 DOCK1 DPP6 DRD4 EBF2 EBF3 EBF4 EHBP1L1 EML2 EMX2 EN1 EN2 EOMES EPS8L1 ESPN ESRRG EVX1 EVX2 EYA4 FAM43A FEZF1 FEZF2 FOXB1 FOXD1 FOXD2 FOXD3 FOXF1 FOXG1 FOXK1 GABBR1 GATA3 GATA4 GBX2 GDF6 GFI1 GGN GMDS GPX5 GRM2 GSC H1-1 H2BC12 HAND1 HAND2 HEYL HHEX HLX HMX2 HORMAD2 HOXA11 HOXA13 HOXA2 HOXA3 HOXA7 HOXA9 HOXB2 HOXB3 HOXB7 HOXC10 HOXC13 HOXC4 HOXD10 HOXD12 HOXD3 HOXD8 HOXD9 HSD17B12 HSPB6 HTRA4 JAK3 KATNAL2 KCNIP2 KIF15 KLF11 KLHL31 KRT7 KRT86 LBX1 LEP LHX5 LHX8 LIMCH1 LIN28B LMX1A LRAT LRBA LRRC2 LTBP4 LVRN LY6G5C LYNX1 M1AP MARVELD1 MCIDAS ME3 MEF2C MEIS2 METAP1D MN1 MSX1 MTMR7 NBEA NBEAL2 NCR2 NEFM NEUROG2 NFIX NKX2-5 NKX2-6 NKX3-2 NKX6-1 NOS1 NPBWR1 NR2E1 NR2F2 NR4A2 NR5A2 NRN1 NRXN3 NUAK1 NXPH1 OLIG3 ONECUT1 ONECUT2 ONECUT3 OTP OTX1 OTX2 PAPLN PAX2 PAX3 PAX6 PAX7 PCDH17 PCDHA1 PCDHGA1 PDE4D PDX1 PIPOX PLEKHB1 POLG POU3F2 POU3F3 POU4F1 PPIL2 PRAC1 PRDM13 PRDM16 PRLHR PRRT1 PTF1A RASA3 RCN1 REC8 RFX4 RHCG RNF123 RNF220 RNF39 RPL23 SALL1 SATB2 SCAND3 SDCCAG8 SEMA3B SH2B2 SH3YL1 SHOX2 SIM1 SIM2 SIX3 SKIDA1 SKOR1 SLC10A4 SLC12A5 SLC26A5 SLC4A11 SLFN13 SOX1 SOX17 SOX6 SOX9 SP8 SP9 SPAG6 SPEG SPTBN4 SST STAG3 STRIP1 SYCP2L TAL1 TBR1 TBX15 TBX18 TBX2 TBX20 TBX3 TBX4 TBX5 TCF21 TESC TFAP2A TFAP2E TLX3 TMEM106B TMEM161B TMEM174 TMEM190 TMEM33 TP73 TRIM26 TRIM40 TRIM58 TRIOBP TRPM4 TSHZ3 TTLL10 TTLL6 TWIST1 UNCX VAX1 VAX2 VWA7 WNT7B WRAP73 WT1 XKR4 ZFP42 ZIC1 ZIC2 ZIC4 ZIC5 ZNF311 ZNF503 ZNF518B ZNF559-ZNF177 ZNF577 ZNF644
Column: 13072_2018_191_MOESM12_ESM.xlsx-Gene_frequency_near_gain-Gene
Caption: (as expected) the ELOVL2 gene (Fig. 3f and Additional file 4: Table S3). The **12**  Additional file 12: Table S4. Frequency of gain-aDMPs near genes

Paper: PMC5975493 (part 2 of 3)
